Gene lists read by software from the paper's tables and supplementary files (Rummagene). Names were converted to human gene symbols, whatever the organism studied; row order is not kept.

Genes (43): CDK2, MMP2, PGR, ALOX5, GJA1, KCNH2, APP, ESR2, PPARG, PDE3A, GSTP1, MPO, IL1B, COL1A1, TNF, CA2, CYP1A2, SOD1, RXRA, TOP2A, F3, MMP1, PTGS2, SULT1E1, KDR, EGF, PTPN1, F2, ESR1, MAPK1, PIK3CG, HRH1, JUN, NOS3, PLAU, VEGFA, LTA4H, CHEK1, ODC1, CTSD, MET, CDK4, MAPK14
Column: DataSheet_1.docx-1-Mapping_genes
Caption: ingredients selected. The information of the 29 active components in HD-SB is shown in **Supplementary Table 1**  Click here for additional data file

Genes (18): AR, TP53, PTGS2, PIK3CG, PGR, NOS3, DPP4, MMP1, CDK2, ESR1, PPARG, JUN, GSTP1, MMP3, RXRA, MMP2, EGFR, ALOX5
Column: DataSheet_1.docx-3-Nodes
Caption: ingredients selected. The information of the 29 active components in HD-SB is shown in **Supplementary Table 1**  Click here for additional data file

Paper: PMC7099881
